Paper: PMC8604648
Gene lists read by software from the paper's tables and supplementary files (Rummagene). Names were converted to human gene symbols, whatever the organism studied; row order is not kept.

Column: cmar-13-8611.nxml--Gene
Caption: Taken together, the results of our Oncomine, GEPIA and Kaplan–Meier plotter database analyses (**Table 3**)  Summary of Bioinformation Analysis of FAM83 Genes in Ovarian CancerOncomineFAM83AFAM83BFAM83CFAM83DFAM83EFAM83FFAM83GFAM83H
Genes (8): SACK1C, SACK1G, SACK1A, SACK1B, SACK1D, SACK1F, SACK1E, SACK1H
